Paper: PMC10360291
Source: Rummagene, which extracts columns of genes from supplementary tables. Genes are given as human symbols even where the study used another organism, and not in the table's order.

Column: 12864_2023_Article_9484.pdf-6-Gene_symbol
Genes (18): FOXA3, SGK1, ASCL1, DNAJB1, ATOH8, CREB3L3, RORC, HMOX1, WWC1, ID1, HSPA1A, CLU, CALR, ATF5, NR1D1, ZNF653, ZNF304, KCNIP4

Column: 12864_2023_9484_MOESM1_ESM.docx-0-Gene
Caption: by NCBI Primer-BLAST and the primer list was shown in Additional file 1: Table **S1**  Supplementary Material 1
Genes (9): DIO1, CRYAB, GPC3, ACACA, PRAP1, HSPA1A, WFDC2, MIOX, HSPB1
